Paper: PMC10017508
Gene lists read by software from the paper's tables and supplementary files (Rummagene). Names were converted to human gene symbols, whatever the organism studied; row order is not kept.

Column: 41587_2022_1467_MOESM4_ESM.csv--Unnamed_0
Caption: imputed the cell-wise gene expression in the MERFISH fetal liver data using corresponding scRNA-seq data**2**  Differential latent unit activity on MERFISH fetal liver (wild type, imputed) dataset of ligand–receptor nonlinear NCEM, between SECs with and without AECs in the neighborhood. Shown is a t-test between the two sets of cells for each latent unit which each correspond to a ligand–receptor pair
Genes (1959): A2M ABCA8 ABCA9 ABCB4 ABCC3 ABI1 ABI3BP ABLIM1 ABRACL ACE ACHE ACKR1 ACKR3 ACO2 ACP5 ACTA2 ACTG2 ACTR3 ACVRL1 ACY3 ADAM15 ADAM19 ADAM28 ADAM33 ADAMDEC1 ADAMTS1 ADAMTS4 ADAMTS5 ADAMTS9 ADCY4 ADCYAP1 ADGRA2 ADGRF5 ADGRG2 ADGRG5 ADGRL4 ADH1B ADIRF ADRA2A AEBP1 AFAP1L1 AFF3 AHCY AICDA AIF1 AIM2 AIP AIRE AK2 AKAP12 AKR1C1 ALDH1A3 ALOX5 AMFR AMPD1 ANAPC11 ANAPC5 ANGPT2 ANGPTL1 ANGPTL2 ANGPTL4 ANK2 ANKRD13A ANKRD29 ANKRD44 ANKRD65 ANP32A ANP32B ANP32E ANTXR1 AOX1 AP1B1 AP1G2 AP1S3 APBB1IP APEX1 APLNR APOBEC3A APOBEC3C APOC1 APOC2 APOD APOE APP AQP1 AQP3 ARF6 ARHGAP11A ARHGAP17 ARHGAP23 ARHGAP24 ARHGAP25 ARHGAP29 ARHGAP30 ARHGEF15 ARHGEF7 ARID5A ARL11 ARL4C ARLN ARPC5L ARPP19 ARRDC2 ASAH1 ASB13 ASF1B ASIP ASPM ASPN ASS1 ATAD2 ATF7IP ATM ATOSA ATOX1 ATP6V0B AURKA AURKAIP1 AURKB AVPR2 BACE2 BACH2 BAG6 BANF1 BANK1 BASP1 BATF BBLN BCAM BCAR1 BCAS4 BCL11A BCL11B BCL2A1 BCL6 BCL6B BCL7A BCLAF1 BEND5 BFSP2 BGN BHLHE41 BIK BIRC5 BLK BLNK BLOC1S1 BLOC1S6 BMP2K BMX BOC BPNT1 BRD7 BRI3BP BRK1 BTK BUB1 BUB1B BUB3 C11orf58 C11orf96 C12orf75 C16orf89 C1QA C1QB C1QBP C1QC C1QTNF1 C1QTNF2 C1R C1S C1orf115 C1orf54 C2 C3 C5AR1 C7 C9orf57 CACYBP CADPS CALB2 CALCRL CALD1 CAMK4 CAMP CAP2 CAPG CAPN6 CARD10 CARD11 CARD8 CARHSP1 CASKIN2 CASQ2 CAV1 CAV2 CBFA2T3 CBFB CBX5 CCDC106 CCDC3 CCDC50 CCDC68 CCDC69 CCDC80 CCDC88A CCDC88C CCL14 CCL18 CCL19 CCL2 CCL20 CCL21 CCL22 CCL23 CCL3 CCL4 CCL5 CCM2 CCM2L CCN1 CCN2 CCN5 CCNA2 CCNB1 CCNB2 CCNF CCNG2 CCR6 CCT2 CCT3 CCT4 CCT5 CCT6A CCT8 CD14 CD151 CD160 CD163 CD163L1 CD180 CD19 CD1C CD1D CD2 CD209 CD22 CD24 CD247 CD248 CD27 CD28 CD300E CD34 CD37 CD38 CD3D CD3G CD4 CD40 CD40LG CD5 CD52 CD53 CD55 CD59 CD5L CD6 CD68 CD69 CD7 CD72 CD79A CD79B CD82 CD83 CD8A CD8B CD9 CD93 CD99 CDC20 CDC25B CDC42EP4 CDC42EP5 CDC45 CDCA3 CDCA5 CDCA7 CDCA7L CDCA8 CDH1 CDH11 CDH5 CDH6 CDK1 CDK14 CDK2AP2 CDKL2 CDKN2C CDKN3 CDT1 CEBPD CENPF CENPM CENPU CENPW CEP55 CEPT1 CERKL CERS4 CETP CFB CFD CFH CFI CFP CGGBP1 CHD4 CHD7 CHEK1 CHI3L1 CHI3L2 CHMP7 CHN1 CHRDL1 CHST8 CIAO2A CIBAR2 CIITA CILP CKAP2L CKB CKLF CKS1B CKS2 CLASRP CLDN16 CLDN4 CLDN5 CLEC10A CLEC14A CLEC17A CLEC1A CLEC3B CLEC4C CLEC4G CLEC4M CLEC9A CLIC4 CLMB CLSPN CLSTN2 CLTA CLTC CLU CMA1 CMKLR1 CNDP2 CNKSR3 CNN1 CNN2 CNN3 CNOT1 CNPPD1 CNPY3 CNR2 CNTN4 CNTNAP3B CNTRL COBLL1 COL12A1 COL14A1 COL15A1 COL18A1 COL19A1 COL1A1 COL1A2 COL27A1 COL3A1 COL4A1 COL4A2 COL4A5 COL5A1 COL5A2 COL5A3 COL6A1 COL6A2 COL6A3 COL9A3 CORO1B COX17 COX4I2 COX7A1 COXFA4L2 CPA3 CPE CPNE5 CPSF6 CPVL CPXM1 CPXM2 CR1 CR2 CRABP2 CREB3L1 CREG1 CRIM1 CRIP2 CRIP3 CRISPLD2 CRYAB CSF1R CSF2RA CSF2RB CSK CSNK2B CSPG4 CSRP1 CSRP2 CST3 CST7 CSTA CTBP1 CTHRC1 CTLA4 CTNNAL1 CTSB CTSD CTSG CTSH CTSL CTSW CTSZ CTTN CUTA CX3CL1 CXCL1 CXCL10 CXCL11 CXCL12 CXCL13 CXCL14 CXCL2 CXCL9 CXCR5 CXXC5 CYB561A3 CYB5R3 CYBB CYBRD1 CYCS CYFIP2 CYGB CYLD CYP26B1 CYP27A1 CYRIA CYTIP CYTL1 CYYR1 DAAM1 DAB2 DAPP1 DCAF12 DCHS1 DCK DCLK1 DCN DCTPP1 DCXR DDR2 DDT DDX24 DDX6 DEF8 DEK DENND1C DENND3 DENND4B DENND5B DEPDC1B DERL3 DES DGKD DGKZ DHFR DHRS9 DHX15 DHX9 DIPK2B DKK1 DLC1 DLGAP5 DLL4 DMXL1 DNAAF1 DNAJC10 DNAJC9 DNASE1L3 DNMT1 DNTT DOC2B DOCK2 DOCK6 DOCK8 DOK3 DPEP1 DPT DPYSL3 DRAM2 DSC2 DSC3 DSG2 DSP DSTN DTX1 DUS2 DUSP16 DUSP2 DUT DYNC2I2 DZIP1 E2F1 E2F2 E2F5 E2F8 EAF2 EBF1 EBF2 ECSCR EDEM1 EDNRA EDNRB EEF1A1 EEIG1 EFEMP1 EFHD1 EFNA1 EFNB2 EGFL7 EGFLAM EGFR EGR1 EHD2 EHMT1 EIF1AX EIF2AK3 EIF3A EIF3B EIF3I EIF3L EIF3M ELF1 ELF3 ELL3 ELN ELOVL5 ELOVL7 EMCN EMILIN1 EML4 EML6 EMP1 EMP2 ENG ENPEP ENPP2 ENSA ENTPD3 EPAS1 EPHA3 EPHX1 EPHX2 EPS15 ERG ERH ESAM ESCO2 ETS2 EVA1C EVI2B EXOC3L4 EZH2 EZR F10 F2RL3 F3 F8 FABP3 FABP4 FADS3 FAM107A FAM110D FAM111B FAM151A FAM162B FAM167B FAM177B FAM3C FAM53B FAM76B FAM81A FANCA FANCI FBLIM1 FBLN1 FBLN2 FBLN7 FBN1 FCAMR FCER1A FCER1G FCER2 FCGR2A FCGR2B FCGR3A FCGRT FCHSD2 FCMR FCN1 FCRL1 FCRL2 FCRL3 FCRL5 FCRLA FDCSP FDFT1 FDPS FEN1 FERMT2 FERMT3 FGD2 FGD3 FGD5 FGFR1 FGL2 FGR FHL1 FILIP1 FILIP1L FKBP10 FKBP9 FLI1 FLRT2 FLT1 FLT3 FLT3LG FLT4 FMNL1 FMO2 FMOD FN1 FNBP1 FOLR2 FOXB1 FOXF1 FOXM1 FOXP3 FOXS1 FRZB FSCN1 FSTL1 FSTL3 FTL FUBP1 FUCA1 FURIN FXYD6 FYN FZD4 FZD6 G0S2 G3BP1 GABRA2 GABRG3 GABRP GALNT18 GAPDH GAPT GAS6 GASK1A GASK1B GATA2 GBP2 GCHFR GCSAM GEN1 GFPT2 GFRA1 GGA2 GGT5 GHITM GIMAP4 GIMAP5 GIMAP7 GINS2 GIPC2 GIT2 GJA1 GJA4 GJA5 GJB3 GLS GLUL GM2A GMDS GMIP GMNN GNA13 GNB2 GNG11 GNG12 GNG7 GNLY GOLGA8B GOT2 GP1BA GPC3 GPI GPNMB GPR146 GPR160 GPR174 GPR18 GPR183 GPR25 GPR4 GPRC5B GPRIN3 GPX3 GPX8 GRAP GRHPR GRIP2 GRK6 GSAP GSN GSTM5 GTF3A GTSE1 GUCD1 GULP1 GYPC GZMB GZMK H1-5 H2AX H2AZ1 H2AZ2 HAMP HAPLN3 HAUS8 HBB HCK HCST HDAC7 HDAC9 HDC HEG1 HELLS HERPUD1 HEYL HHEX HID1 HIF1A HIGD2A HIP1R HJURP HLA-DMA HLA-DMB HLA-DOA HLA-DOB HLA-DPB1 HLA-DQA1 HLA-DQB2 HLA-DRA HLA-DRB1 HLA-DRB5 HMCES HMGA1 HMGB1 HMGB2 HMGB3 HMGN1 HMGN2 HMGN3 HMOX1 HNRNPA0 HNRNPAB HNRNPL HNRNPR HNRNPUL1 HOPX HOXD8 HOXD9 HP HP1BP3 HSH2D HSPA12B HSPA4 HSPA9 HSPB2 HSPB6 HSPB8 HSPG2 HTR3A HTRA1 HTRA3 HVCN1 HYAL2 ICAM1 ICAM3 ICOS ID1 ID3 ID4 IDH2 IDI1 IDO1 IDS IFI27 IFI30 IFI44 IFI44L IFI6 IFIT1 IFIT3 IFITM3 IFNG IFNGR2 IFT25 IFT57 IGF1 IGFBP2 IGFBP3 IGFBP4 IGFBP5 IGFBP6 IGFBP7 IGL IGLL1 IGSF6 IL10 IL17A IL18 IL1B IL21R IL22RA2 IL2RA IL2RB IL32 IL33 IL33R IL3RA IL4R IL6R IL7R ILF2 IMP4 IMPDH2 INHBA INHBB IRAG1 IRAG2 IRF4 IRF7 IRF8 ISG15 ISG20 ISLR ITGA6 ITGA7 ITGA8 ITGAE ITGAM ITGAX ITGB4 ITIH5 ITK ITM2A ITM2C ITPR3 ITSN2 JAG1 JAM2 JAML JCHAIN KANK2 KANK3 KBTBD8 KCNE4 KCNJ10 KCNMA1 KCTD12 KDM4B KDR KEL KHDRBS1 KHDRBS2 KIAA0040 KIAA1755 KIF11 KIF18B KIF22 KIF23 KIF2C KIFC1 KIT KLHL14 KLHL6 KLK1 KLRC1 KLRD1 KLRF1 KMO KPNA2 KRT10 KRT5 KRT80 KYNU L1CAM LAG3 LAMA2 LAMA3 LAMA4 LAMA5 LAMB1 LAMB2 LAMB3 LAMC1 LAMC2 LAMP3 LAMP5 LAMTOR5 LAP3 LAPTM4B LARP6 LAT LAT2 LBR LCN6 LCP2 LDB2 LDHB LDLRAP1 LEF1 LEPR LEPROTL1 LGALS1 LGALS2 LGALS3BP LGALS9 LGI2 LGI4 LGMN LHPP LIFR LIG1 LILRA4 LILRB4 LIME1 LIPA LIPG LMCD1 LMNA LMNB1 LMO2 LMO3 LMOD1 LNPEP LOX LOXL1 LPAR5 LPCAT1 LPP LPXN LRP1 LRRC17 LRRC26 LRRK1 LRRN4CL LSAMP LSM10 LSM14A LSM3 LSM4 LSM5 LSM8 LST1 LTBP1 LTBP2 LTF LUM LY6E LY86 LY9 LYL1 LYN LYPLA1 LYPLAL1 LYSMD2 LYVE1 LYZ MACROD2 MACROH2A1 MAD2L1 MADCAM1 MAF MAGI1 MAGOH MAL2 MALL MALT1 MAN2B1 MAOB MAP1B MAP1LC3A MAP3K1 MAP4K2 MAP4K4 MAPK1IP1L MARCHF1 MARCKS MARCKSL1 MARCO MAT2B MATK MATN2 MAZ MBD2 MBD4 MCAM MCM2 MCM3 MCM4 MCM5 MCM6 MCM7 MCOLN2 MCTP2 MDH1 MDH2 MDK MDM4 MECOM MEDAG MEF2B MEF2C MELK MEOX1 MEOX2 MERTK MET METAP2 MFAP2 MFAP4 MFAP5 MFGE8 MGAT5 MGP MGST1 MICAL3 MICOS10 MIOS MKI67 MKNK2 MLPH MMP12 MMP19 MMP2 MMP9 MMRN1 MMRN2 MND1 MOB3A MOB3B MPEG1 MRC1 MRGPRF MRPL20 MRPL41 MRPL51 MRPL52 MRPS27 MS4A1 MS4A2 MS4A4A MS4A6A MSL3 MSRB3 MT1A MT1E MT1G MT1M MT1X MTDH MTMR14 MX1 MX2 MXD3 MXRA8 MYBL2 MYC MYCL MYCT1 MYH11 MYL9 MYLK MYO1C MYO1E MYO1G MYO6 MYO7B MYOCD MZB1 MZT2A NAA38 NAA50 NADK NAGK NANS NAP1L4 NBL1 NCAPD2 NCAPG NCAPG2 NCAPH NCF1 NCF4 NCKAP1L NCOA3 NCOR2 NCR1 NDC1 NDC80 NDRG4 NDUFA12 NDUFA2 NDUFAB1 NDUFB11 NDUFB3 NDUFB4 NDUFB9 NDUFC2 NDUFS6 NDUFV1 NDUFV2 NEGR1 NEIL1 NEIL3 NEK6 NELL2 NEURL1B NEXN NFATC1 NFIB NGFR NGLY1 NHERF1 NHERF2 NHP2 NIBAN3 NID1 NIN NIPA2 NKD2 NKG7 NKTR NKX2-5 NLRP1 NME1 NNMT NOP10 NOP56 NOS3 NOSIP NOSTRIN NOTCH3 NOVA1 NPB NPDC1 NPHS1 NPIPB11 NPL NPNT NPPC NPR1 NPR3 NPY1R NR1H3 NR2F1 NR2F2 NR5A2 NRGN NRN1 NRP1 NSA2 NSUN5 NT5C NT5DC2 NTM NTRK2 NTRK3 NTS NUCKS1 NUDT1 NUDT21 NUF2 NUGGC NUP88 NUPR1 NUSAP1 NXN OAF OAS1 OAS2 ODC1 OGG1 OGN OLFM1 OLFML1 OLFML2B OLFML3 ORAI2 ORC6 ORMDL3 OSBPL10 OSER1 OSMR OSR2 OTOA OTUB1 OXA1L P2RX1 P2RX5 P2RY13 P2RY8 PA2G4 PABPC4 PAICS PALMD PAPOLA PAPPA PARP1 PARP14 PARP15 PARVA PARVG PASK PAWR PAX5 PBK PBXIP1 PCDH17 PCDH18 PCED1B PCGF2 PCNA PCNP PCOLCE2 PDCD1 PDCD6 PDE2A PDE3A PDE4B PDE6G PDE7A PDGFA PDGFRA PDGFRB PDGFRL PDK4 PDLIM1 PDLIM3 PDLIM4 PDPN PDZK1IP1 PDZRN3 PEA15 PECAM1 PFN1 PHACTR1 PHF19 PHF6 PHGDH PI16 PI3 PIK3AP1 PIK3C2B PIK3CG PIK3R3 PIKFYVE PILRB PIM2 PIP4K2A PITPNM1 PITX1 PKDCC PKHD1L1 PKIG PKMYT1 PKP1 PKP2 PKP4 PLA1A PLA2G2A PLA2G2D PLA2G7 PLAAT4 PLAC8 PLAC9 PLAU PLAUR PLCB4 PLCG2 PLD3 PLD4 PLEKHA2 PLEKHF2 PLEKHG1 PLEKHJ1 PLK1 PLK2 PLN PLPP1 PLPP3 PLPP5 PLSCR4 PLTP PLVAP PLXNB2 PLXND1 PMP22 PNN PNOC PNRC2 PODN PODXL POLD4 POLR1D POLR2E POLR2G POMP POSTN POU2AF1 POU2F2 PPFIBP1 PPFIBP2 PPIC PPL PPM1G PPM1K PPP1R14A PPP1R14B PPP1R16B PPP2CA PPP2R1A PPP3CC PPP4C PRC1 PRCP PRDM1 PRDX1 PRDX2 PRDX3 PRDX5 PRDX6 PRELID1 PRELP PREX2 PRF1 PRKAR1A PRKCB PRKCD PRKCH PRKD3 PRKDC PRKG1 PROCR PROS1 PROX1 PRPSAP2 PRRC2A PRRC2B PRRX1 PRSS23 PRSS3 PRUNE2 PSD4 PSIP1 PSMA2 PSMA4 PSMA5 PSMA6 PSMB2 PSMC5 PSMD13 PSMD4 PSMD8 PSME3IP1 PTCRA PTEN PTGER1 PTGFR PTGIS PTK2 PTMA PTMS PTN PTP4A3 PTPN13 PTPN18 PTPN7 PTPRB PTTG1 PXK QRSL1 RAB13 RAB20 RAB27A RAB30 RAB42 RAB8A RABEP1 RABEP2 RABGAP1L RACGAP1 RAD21 RAI14 RALGPS2 RAMP1 RAMP2 RAMP3 RAN RANBP1 RANBP3L RAPGEF1 RAPGEF3 RAPGEF5 RARRES1 RARRES2 RASD1 RASGRP3 RASIP1 RASL12 RASSF2 RASSF4 RASSF5 RASSF6 RASSF9 RBBP7 RBM4 RBP1 RBP5 RBP7 RBPMS RBPMS2 RCAN2 RCC2 RCN1 RCSD1 RELT REPIN1 RERG RERGL RESF1 RFC4 RFTN1 RFX5 RGL1 RGS10 RGS13 RGS16 RGS19 RGS2 RGS5 RGS9 RHBDF2 RHOB RHOBTB2 RHOH RHOJ RHOQ RHOT2 RMI2 RNASE1 RNASE6 RND3 RNF19A RNF44 RNGTT ROBO1 ROBO4 ROMO1 RPA3 RPL13A RPL39L RPRD1B RPS25 RPS27 RPSA RRAD RRAS2 RRM1 RRM2 RRM2B RRP7A RTKN2 S100A1 S100A10 S100A12 S100A13 S100A14 S100A16 S100A2 S100A4 S100A8 S100A9 S100B S100P S1PR1 S1PR2 SAE1 SAFB SAP18 SAPCD2 SATB1 SBSPON SCAF11 SCARA3 SCARB1 SCARF1 SCIMP SCPEP1 SCRN1 SCT SDC1 SDC2 SDC3 SEC11C SEC14L1 SEC62 SEL1L3 SELE SELENBP1 SELP SEMA3A SEMA3C SEMA3F SEMA3G SEMA4A SEMA4B SEMA4D SEMA6A SEMA7A SEPTIN4 SERPINA1 SERPINA5 SERPINA9 SERPINB9 SERPINE1 SERPINE2 SERPINF1 SERPINF2 SERPING1 SERPINH1 SESN3 SETX SF3B3 SF3B6 SFRP1 SFRP2 SGPL1 SGPP1 SGSM3 SH2B2 SH3BGRL SH3BGRL2 SH3BP5 SH3KBP1 SHANK3 SHC1 SHCBP1 SHD SHE SHISA5 SHKBP1 SHMT2 SIAH2 SIGIRR SIGLEC1 SIGLEC10 SIGLEC15 SIPA1L3 SIRPG SIT1 SIVA1 SKA2 SKAP2 SKIL SLA SLAMF7 SLAMF8 SLBP SLC15A4 SLC17A9 SLC18A2 SLC1A2 SLC20A1 SLC2A5 SLC38A1 SLC40A1 SLC4A10 SLC7A7 SLC9A7 SLCO2A1 SLCO2B1 SLFN5 SLIRP SLIT2 SLIT3 SLPI SMAD1 SMAD9 SMARCA4 SMARCB1 SMC1A SMC4 SMC6 SMCHD1 SMDT1 SMG1 SMIM14 SMOC2 SMPD3 SMPDL3A SNAP23 SNAP91 SNCG SND1 SNN SNRNP25 SNRPA SNRPA1 SNRPC SNRPD1 SNRPD3 SNRPE SNRPF SNX2 SNX22 SNX29 SNX5 SNX8 SOCS3 SOD3 SORBS2 SORL1 SOST SOX17 SOX18 SOX9 SP100 SP110 SP140 SP140L SPAG5 SPARC SPARCL1 SPATS2 SPC24 SPC25 SPCS1 SPCS2 SPHK1 SPI1 SPIB SPIC SPINK5 SPP1 SPPL2B SPTAN1 SPTBN1 SREBF2 SRM SRP9 SRPX SRPX2 SRRT SRSF10 SRSF9 SS18 SSBP1 SSBP2 SSH2 SSRP1 SSU72 ST13 ST14 ST6GAL1 STAB1 STAB2 STAG3 STAP1 STC2 STEAP4 STK17A STK4 STMN1 STOM STRA6 STRBP STX7 SUGCT SULF1 SULF2 SUPT16H SUPT5H SUSD3 SVEP1 SWAP70 SYK SYNCRIP SYNDIG1 SYNE2 SYNGR2 SYNM SYPL1 SYT17 SYVN1 TACC3 TACR1 TAF15 TAF1D TAF7 TAGAP TAGLN TAL1 TAMALIN TBC1D1 TBC1D4 TBC1D9 TBCA TBX1 TBX2 TC2N TCEA1 TCEAL2 TCF19 TCF21 TCF25 TCF3 TCF4 TCF7 TCL1A TCN2 TCP1 TEAD2 TEK TERF2 TERF2IP TEX9 TFDP1 TFEB TFF3 TFPI TGFB1I1 TGFBI TGFBR2 TGM2 THBD THBS1 THBS2 THBS4 THEMIS2 THRAP3 THSD7A THY1 TIA1 TIAL1 TIE1 TIGIT TIMD4 TIMELESS TIMP2 TIMP3 TINAGL1 TJP1 TK1 TLL1 TLR10 TLR4 TM4SF1 TM4SF18 TMED8 TMEM100 TMEM119 TMEM131 TMEM150C TMEM154 TMEM156 TMEM158 TMEM163 TMEM176A TMEM176B TMEM243 TMEM255B TMEM256 TMEM37 TMEM88 TMEM8B TMEM98 TMPO TMSB15A TMT1A TNC TNFAIP2 TNFAIP3 TNFAIP8 TNFRSF13B TNFRSF13C TNFRSF17 TNFRSF18 TNFRSF1B TNFRSF21 TNFRSF25 TNFRSF4 TNFSF10 TNIP1 TNIP3 TNS1 TNS2 TNXB TOM1L1 TOMM20 TOMM5 TOP2A TOR3A TP53INP1 TPD52 TPD52L1 TPM1 TPM2 TPPP3 TPSAB1 TPSB2 TPSD1 TPX2 TRA2A TRABD2A TRAF4 TRAF5 TRAK1 TRAPPC1 TRAPPC5 TREML1 TRIB2 TRIM29 TRIM38 TRMT1 TROAP TSC22D1 TSKU TSLIG1 TSPAN11 TSPAN12 TSPAN13 TSPAN3 TSPAN33 TSPAN4 TSPAN7 TSPAN9 TSTD1 TUBA1B TUBA1C TUBA4A TUBB2A TUBB2B TUBB3 TWIST2 TXNDC17 TXNDC5 TXNL4A TYMS TYROBP U2AF2 UACA UBALD2 UBD UBE2C UBE2D2 UBE2E1 UBE2G1 UBE2J1 UBE2L3 UBE2N UBE2S UBE2T UBE2V1 UBTF UBXN1 UCHL1 UGCG UGT8 UHRF1 UHRF2 UNC93B1 UQCRC2 USP22 USP34 USP6NL USP7 UVRAG UXT VAMP8 VASN VASP VAV1 VCAM1 VCAN VDAC1 VEGFA VNN2 VPREB3 VPS51 VWA1 VWF WAS WDFY4 WDR76 WDR83OS WEE1 WNT2 WWTR1 XCL1 XCL2 XCR1 XKR6 XPO1 YAP1 YPEL5 YWHAH YWHAQ ZC3H12D ZCCHC7 ZFAND6 ZFHX4 ZNF107 ZNF141 ZNF318 ZNF385D ZNF395 ZNF521 ZNF581 ZNF608 ZNF706 ZNF831 ZWINT
